Paper: PMC11727292
Gene lists read by software from the paper's tables and supplementary files (Rummagene). Names were converted to human gene symbols, whatever the organism studied; row order is not kept.

Column: 12943_2024_Article_2218.nxml-Table_1-Targets
Genes (15): AIFM1 ATG7 BNIP3L CA9 FBP1 GFPT1 HK1 HK2 LIFR MYG1 NOX4 PGK1 PRMT1 PTGS2 TPI1

Column: 12943_2024_Article_2218.nxml-Table_2-Target
Genes (9): ACLY ACSL3 DDIT4 FASN IFNGR1 NSDHL SCD SLC25A1 TFCP2

Column: 12943_2024_Article_2218.nxml-Table_3-Targeting
Genes (9): ATF4 MDH1 OAT SLC25A21 SLC25A22 SLC7A1 SLC7A11 STAT3 YAP1
